Paper: PMC10923161
Source: Rummagene, which extracts columns of genes from supplementary tables. Genes are given as human symbols even where the study used another organism, and not in the table's order.

Column: v319.xml-Table_2-Gene
Genes (45): FHOD3, DNM3, IMMT, DAB1, CACNA1C, SPEN, DST, MYOM1, FNBP1, SORBS1, TRDN, SH3KBP1, KALRN, RTN4, UBE2F, NEXN, DTNA, OBSCN, NFIA, GIT2, PLEKHA5, MLIP, ZNF451, TPM1, PDLIM3, TNNT2, SEMA6D, MYH7, LRRFIP1, TTN, RYR2, PDLIM5, MECP2, ENAH, NPRL3, CAMK2D, NTRK3, CAMK2G, MTMR1, APTX, RALGPS1, SLC38A10, LDB3, KCNIP2, LMO7
